Paper: PMC11428867
Gene lists read by software from the paper's tables and supplementary files (Rummagene). Names were converted to human gene symbols, whatever the organism studied; row order is not kept.

Column: JEV2-13-e12515-s001.xlsx-Sheet1-Unnamed_4
Genes (14): C6orf58, ILK, KPNB1, LDHA, MFGE8, MYL6, NID1, NSF, PARVB, PCBP1, PDCD6, PDIA3, PGK1, PGM1

Column: JEV2-13-e12515-s001.xlsx-Sheet1-Unnamed_5
Genes (18): PHGDH, PPIA, PPID, PRDX6, PSMD2, PSMD5, RAB10, RAB21, RAB2A, RAB7A, RAN, RAP1A, RAP1B, RAP2B, RAP2C, RHOA, RRM1, S100A6
